Gene lists read by software from the paper's tables and supplementary files (Rummagene). Names were converted to human gene symbols, whatever the organism studied; row order is not kept.

Genes (11): ALKBH5, FTO, HNRNPC, RBM15, VIRMA, WTAP, YTHDC1, YTHDF1, YTHDF2, YTHDF3, ZC3H13
Column: ijmsv19p0618.nxml--Table
Caption: m6A-related genes in various cancer vs normal were analyzed using the Oncomine database (Figure **1**)  Datasets of m6A-related genes in hepatocellular carcinoma (Oncomine)geneKIAA1429RBM15WTAPZC3H13HNRNPCYTHDF1YTHDC1YTHDF2YTHDF3ALKBH5FTO

Paper: PMC9108408
